Paper: PMC4916893
Gene lists read by software from the paper's tables and supplementary files (Rummagene). Names were converted to human gene symbols, whatever the organism studied; row order is not kept.

Column: kncl-07-01-1150392-s002.xlsx-supFOX_txt-Unnamed_3
Caption: 2014NUCLEUS0038R-file003.xlsx
Genes (180): DNAJB9 URM1 CD55 TSPAN9 TRNT1 SNRPA1 CMTM8 TAS2R40 NTAQ1 EDEM1 H3C6 STOM CYP1B1 ARHGAP26 ANOS1 HK2 LRIG3 CCNL1 KLF4 ESRP1 SCFD1 HOMER1 TM4SF1 NFIL3 PRNP CCNH VBP1 AREG ANKRD1 PLEKHH2 EEF1E1 OFD1 PGA3 PLAAT4 XPOT NSUN7 CREBRF ATP6V0D2 CRYM YIPF4 HIF1A OCLN ADGRG7 RASGRP3 HSPBAP1 TYW5 MYEOV SMAD3 KLF11 CTAGE15 ANKRD29 JMY COG3 RFTN1 C1D AGTPBP1 CEBPG IGLON5 PTPDC1 GNL3 CSGALNACT1 HBEGF ZFAND2A RRAGC SLC25A36 DGKE ETV3 GLRX LCP1 RFK CCL20 DPP4 DUSP6 POC5 ZNF639 ASPH ANKRA2 SIRT1 EHF RIOK1 OSGIN2 CEBPB FRY MYSM1 OSER1 SENP1 ZNF654 CCL22 PTP4A1 PICALM SERTAD2 EPAS1 NAA16 HSPA5 BNIP3 MXD1 ZBTB25 SLIRP SLC4A7 AMMECR1L CXCL10 RNF19B OSMR BMF ANKRD12 SLC10A6 INPP1 SH3BGR ELF3 SACK1A IFIT2 GRB10 AZIN1 STEAP4 LY6G6D IFNGR1 GEM LXN TMEM156 RPS27L PLD1 ZCCHC2 MITD1 GNA13 GFPT1 HPS4 RB1CC1 SMNDC1 SRFBP1 NEK10 PAWR ORMDL1 UBE2E2 LBP TCP11L2 CTSL FOXN2 NAA25 MMD ETS2 CIART ITGA5 B3GALT2 ERN1 CEACAM5 LACC1 CCNYL1 EGFR AHR PABPC1L BMAL1 RICTOR OR13J1 HEBP2 IL6ST MIX23 ERO1A HIKESHI CD44 WARS1 TNFAIP8 KCMF1 DYRK1A RDH10 CDK8 TMEM126B CD58 EGR1 EXOSC8 PHLDA1 GCC2 ZNF283 RAB5A MDM2 MAP1LC3B TNFRSF11B NAMPT RPL31 MOSMO CP
